Paper: PMC10796923
Gene lists read by software from the paper's tables and supplementary files (Rummagene). Names were converted to human gene symbols, whatever the organism studied; row order is not kept.

Column: 41598_2024_Article_51809.nxml-Table_1-Category
Genes (26): AURKA, AURKB, CCNA2, CCNB1, CCNB2, CCND1, CCND3, CCNE1, CCNG2, CDC14A, CDC14B, CDC20, CDC23, CDC25A, CDC25B, CDC26, CDC27, CDC45, CDC7, CDCA8, CDK1, CDK11B, CDK2, CDK6, CDK7, PLK1

Column: 41598_2024_Article_51809.nxml-Table_1-Description
Genes (26): AURKA, AURKB, CCNA2, CCNB1, CCNB2, CCND1, CCND3, CCNE1, CCNG2, CDC14A, CDC14B, CDC20, CDC23, CDC25A, CDC25B, CDC26, CDC27, CDC45, CDC7, CDCA8, CDK10, CDK11B, CDK2, CDK6, CDK7, PLK1
